Paper: PMC11592320
Source: Rummagene, which extracts columns of genes from supplementary tables. Genes are given as human symbols even where the study used another organism, and not in the table's order.

Column: biomedicines-12-02601.nxml-Table_1-Gene_Transcript
Genes (12): RYR2 GJA5 PKP2 PPIA ATP1A1 DSP KCNJ2 GJA1 RPL32 DES CACNA1C SCN5A
